Paper: PMC12834500
Gene lists read by software from the paper's tables and supplementary files (Rummagene). Names were converted to human gene symbols, whatever the organism studied; row order is not kept.

Column: elife-107000-supp1.xlsx-Geneset_Profiling-ATF6
Genes (18): HERPUD1, HYOU1, PDIA4, SEL1L, CALR, SLC39A14, MANF, MIS12, DNAJB11, STARD4, HSPA5, PDIA6, CRELD2, SELENOK, TMEM50B, SLFN11, HSD17B7, UGDH

Column: elife-107000-supp1.xlsx-Geneset_Profiling-IRE1_XBP1s
Genes (18): SEC61A1, DERL2, MBNL2, SRPRB, UFM1, STT3A, SSR3, LMAN1, HSPA13, EDEM2, DNAJB9, PDIA5, SEC23B, DNAJC10, SRP19, OSTC, SSR1, FICD

Column: elife-107000-supp1.xlsx-Geneset_Profiling-PERK
Genes (19): MTHFR, PPP1R15A, LMO4, ATF4, ATF3, ABCF2, CBX4, DDIT3, ASNS, SLC1A4, TRIB3, GADD45A, PON2, CEBPB, YARS1, WARS1, ATF6, CARS1, DDIT4

Column: elife-107000-supp1.xlsx-Geneset_Profiling-HSR
Genes (17): GADD45B, BAG3, HSPA4L, HBA2, HSPA1B, IER5, HSPH1, RGS2, CLU, DNAJB4, DNAJB1, HSPA1A, MRPL18, HSP90AA1, CRYAB, HSPB1, SERPINH1

Column: elife-107000-supp1.xlsx-Geneset_Profiling-OSR
Genes (10): TXNRD1, NQO1, ME1, SOD1, TXN, GCLC, GCLM, PRDX1, HMOX1, SQSTM1
